Paper: PMC4482623 (part 4 of 41)
Source: Rummagene, which extracts columns of genes from supplementary tables. Genes are given as human symbols even where the study used another organism, and not in the table's order.

Column: pone.0130743.s008.xls-Top_10-Unnamed_10
Genes (646): ABL1 ACTB ACTG1 ACTN1 ACTN4 ACTR1A ACVR1 AGO2 AHI1 AKT1 ALX4 ANAPC1 ANAPC13 ANAPC2 ANAPC4 ANAPC5 ANAPC7 ANP32B AP2A2 AP2B1 AP2M1 APC APH1A APH1B APP AR ARHGEF2 ARHGEF7 ARID1A ARID1B ASAP1 ASH2L ATF2 ATF4 ATM ATP5F1A ATXN3 AURKB AXIN1 BACH1 BAX BCL2 BCL7B BCLAF1 BCR BIRC3 BMAL1 BMI1 BMPR1B BMPR2 BRCA1 BTRC BUB1 BUB1B C1QBP CALM1 CAPZA1 CASP3 CBL CBLB CBX1 CBX2 CBX3 CBX5 CCDC15 CCNA2 CCNB1 CCNB1IP1 CCND1 CCNE1 CD2AP CD40 CDC16 CDC20 CDC23 CDC27 CDC42 CDC5L CDH1 CDH2 CDK1 CDK2 CDK4 CDK6 CDKN1A CDKN1B CDKN2A CEBPA CEBPB CEP170 CEP290 CEP55 CEP76 CERS2 CFTR CHD4 CHUK CISH CITED4 CLOCK CLTC COPA COPS2 COPS5 CPNE1 CPNE4 CREB1 CREBBP CRK CRKL CRY1 CRY2 CSF1R CSNK1E CSNK2A1 CTBP1 CTBP2 CTCF CTNNB1 CTNND1 CUL1 CUL2 CUL3 CUL4A CUL5 CYLD DAB1 DAB2 DAXX DCTN1 DCTN2 DDB1 DDX17 DDX21 DDX5 DGKZ DHX9 DLG1 DLG4 DLX5 DMRT2 DNAJA1 DNM1 DNMT1 DNMT3A DNMT3B DOK1 DPF2 DVL1 DVL2 DYNC1H1 DYNC1I1 DYNLL1 E2F1 EED EEF1A1 EEF1A2 EEF1D EEF2 EGFR EHMT2 EIF2S2 EIF3A EIF4A1 ELOB ELOC EMX1 ENO1 EP300 EP400 EPRS1 EPS15 EPS15L1 ERCC8 ERH ESR1 ESRRB EWSR1 EZH2 FBXO32 FBXW7 FCHO2 FLOT1 FOS FOXP3 FUS FYN FZR1 GAB2 GATA1 GATA4 GATA6 GLI2 GMNN GNAI2 GNB1 GNB2 GNL3 GPS1 GRB2 GRIN1 GRIN2A GRIN2B GSK3A GSK3B GTF2A1 GTF2E1 GTPBP4 GZMB H1-1 H1-2 H2AC20 H3-3A HAUS1 HAUS4 HCFC1 HDAC1 HDAC2 HDAC3 HDAC4 HDAC5 HDAC6 HIF1A HNRNPA0 HNRNPAB HNRNPF HNRNPH2 HNRNPK HNRNPM HNRNPU HOMER1 HOMER2 HOXA1 HOXA2 HOXA9 HOXB8 HSD17B12 HSP90AA1 HSP90AB1 HSPA1B HSPA2 HSPA4 HSPA5 HSPA8 HSPA9 HSPD1 HTT IKBKB IKBKG IKZF1 INPP5D INSR INVS IQCB1 IQGAP1 IRAK1 ITCH ITPR1 ITSN1 ITSN2 JAK2 JARID2 JDP2 JUN JUP KAT2B KAT8 KDM1A KDM2B KEAP1 KHDRBS1 KIF1C KIT KPNA2 KPNB1 KRT1 KSR1 L3MBTL2 LCK LDB1 LDB2 LEF1 LIMS1 LIPC LMNA LRRK2 LUC7L LUC7L2 MAD2L1 MAD2L2 MAP2K1 MAP3K1 MAP3K7 MAPK1 MAPK13 MAPK14 MAPK3 MAPK8 MAPT MAX MBD3 MBP MDM2 MECP2 MED16 MEIS1 MIS12 MKI67 MKS1 MORF4L1 MPRIP MRPS7 MTA1 MTA2 MTA3 MTF2 MYBBP1A MYC MYD88 MYH9 MYOCD MYOD1 NACA NACC1 NANOG NBR1 NCOA1 NCOA2 NCOA3 NCOR1 NCOR2 NCSTN NDC80 NDEL1 NDN NEDD4 NEDD4L NEK9 NFE2 NFE2L2 NFKB1 NFKB2 NFKBIA NONO NOP56 NOTCH1 NPHP1 NPHP3 NPHP4 NPM1 NR0B1 NR0B2 NR1I3 NR3C1 NRIP1 NSD2 NSUN2 NUB1 NUCLEOLIN NUMB NUP188 NUP214 OGT PABPC1 PABPC4 PAFAH1B1 PAK1 PARD6A PARK7 PARP1 PAX3 PAX6 PBRM1 PBX1 PBX3 PCBD1 PCGF2 PCNA PDS5A PER1 PER2 PFN1 PFN2 PHB2 PHC1 PIAS1 PIK3R1 PKM PKNOX1 PLCB1 PLEC PLK1 PML POC1B POLR2A POU2F1 POU5F1 PPARA PPARD PPARG PPARGC1A PPIA PPP1CA PPP1CB PPP1CC PPP2CA PPP2CB PPP2R1A PPP5C PRKAA1 PRKACA PRKACB PRKCA PRKCB PRKCZ PRKN PRMT1 PRMT5 PRNP PRPF8 PSEN1 PSMA2 PSMD4 PTK2B PTPN11 PURA PXN RAC1 RACK1 RAD21 RAD23B RAF1 RAI14 RAN RANBP2 RANGAP1 RARA RB1 RBBP4 RBBP5 RBBP7 RBX1 RCN1 RELA REST RHOA RING1 RIPK1 RNF2 RNF41 RNH1 RPGRIP1L RPL10 RPL10A RPL11 RPL12 RPL14 RPL18 RPL18A RPL19 RPL21 RPL22 RPL23 RPL24 RPL27 RPL27A RPL3 RPL32 RPL37A RPL4 RPL5 RPL6 RPL7 RPL7A RPL8 RPLP0 RPLP1 RPLP2 RPS11 RPS14 RPS17 RPS2 RPS23 RPS24 RPS25 RPS26 RPS27A RPS27L RPS3 RPS5 RPS6 RPS9 RRBP1 RRP1B RUNX1 RUNX2 RUVBL1 RUVBL2 RXRA RYBP SALL1 SALL4 SASS6 SERBP1 SERTAD1 SET SF3A1 SFPQ SGO2 SGPL1 SH3KBP1 SHARPIN SHC1 SHOC2 SIN3A SIN3B SIRT1 SIRT2 SKIL SKP1 SKP2 SLC25A3 SLC25A5 SMAD1 SMAD2 SMAD3 SMAD4 SMAD5 SMAD6 SMAD7 SMARCA2 SMARCA4 SMARCA5 SMARCB1 SMARCC1 SMARCC2 SMARCD1 SMARCE1 SMC1A SMC3 SMURF1 SMURF2 SNAP25 SNCA SNU13 SNW1 SOCS1 SOD1 SOX10 SOX2 SOX8 SP1 SPI1 SQSTM1 SRC SRP68 SRP72 SRRM1 SRSF1 SRSF3 SRSF6 SRY SSB SSBP2 SSBP3 SSBP4 STAG2 STAT1 STAT3 STAT5A STUB1 STX1A SUFU SUMO1 SUMO2 SUPT5H SYK SYNCRIP TAL1 TARDBP TAX1BP1 TBP TCF12 TCF3 TCF4 TCP1 TFCP2L1 TGFBR1 THRAP3 THRB TLE1 TLE6 TLR4 TLX3 TMOD3 TNFAIP3 TNFRSF1A TP53 TPM1 TPR TRAF2 TRAF3 TRAF6 TRIM24 TRIM25 TRIM28 TRIM63 TRIM69 TUBA1A TUBA1B TUBB TUBB2B TUBB3 TUBB4B TUBG1 TUBGCP3 UBB UBC UBE2D3 UBE2I UBE2N UBQLN1 UBTF UHRF1 USP2 VCP VHL VIM WDR5 WWP2 WWTR1 XPO1 YAP1 YBX1 YBX3 YWHAB YWHAE YWHAG YWHAQ YWHAZ YY1 ZBTB16 ZFP42 ZFPM1 ZNF292 ZWINT

Column: pone.0130743.s008.xls-Top_10-Unnamed_11
Genes (632): ABCE1 ABCF2 ACSL4 ACTB ACTBL2 ACTC1 ACTG1 ACTN1 ACTN4 ACTR10 ACTR1A ACTR3 AFDN AGO2 AHCTF1 ALB ALYREF ANP32B ANP32E ANXA5 AP2A1 AP2A2 AP2B1 AP2M1 AP3B1 AP3D1 APEX1 ARCN1 ARF3 ARF4 ARHGEF2 ARPC1B ATAD3A ATP1A1 ATP5F1A ATP5F1B ATP5F1C ATP5MK ATXN10 BAG2 BAX BAZ1A BCLAF1 BMI1 BOP1 CALM1 CAND2 CAPZA1 CAPZA2 CAPZB CBLB CBX3 CBX8 CCAR1 CCT2 CCT3 CCT4 CCT5 CCT6A CCT7 CCT8 CDC5L CDK1 CEBPZ CEP290 CFL1 CFTR CHCHD3 CHD4 CHD7 CLK3 CLTC CNN3 CNOT1 COPA COPB1 COPB2 COPS8 CORO1C COXFA4 CPSF1 CPSF2 CPSF6 CSDE1 CSE1L CTCF CTNNB1 CTNND1 CTPS1 CTTN CUBN CUL1 CUL2 CUL3 CUL4A CUL4B DAB2 DAP3 DARS1 DBN1 DBT DCTN1 DDB1 DDX1 DDX17 DDX19A DDX21 DDX27 DDX39B DDX41 DDX47 DDX5 DDX51 DDX56 DGKZ DHX15 DHX36 DHX9 DIDO1 DIMT1 DKC1 DLG4 DNM1L DNM2 DNMT1 DNMT3A DNMT3B DNMT3L DOCK2 DSP DYNC1H1 DYNLL1 EED EEF1A1 EEF1A2 EEF1B2 EEF1D EEF1G EEF2 EFTUD2 EHMT2 EIF2S1 EIF2S2 EIF3A EIF3B EIF3C EIF3E EIF3G EIF3I EIF3K EIF3L EIF3M EIF4A1 EIF4G1 EIF5A EIF6 ELAVL1 ELOC ENO1 EPRS1 ERCC3 ERH ESRRB ETF1 EZH1 EZH2 FANCD2 FAR1 FARSA FASN FBL FBXO32 FIZ1 FLNA FLNB FOXP3 FRG1 FTSJ3 FUS FXR1 FYTTD1 GAPDH GAS2L3 GATA4 GDI2 GMPS GNAI2 GNB2 GNL3 GRIN1 GSK3B GSN GTF3C1 GTPBP4 H1-2 H1-4 H2AC20 HADHA HCFC1 HDAC1 HDAC2 HELLS HK2 HNRNPA0 HNRNPA1 HNRNPA2B1 HNRNPA3 HNRNPC HNRNPF HNRNPH2 HNRNPK HNRNPL HNRNPLL HNRNPM HNRNPU HNRNPUL2 HSD17B12 HSP90AA1 HSP90AB1 HSP90B1 HSPA2 HSPA5 HSPA8 HSPA9 HSPD1 HSPG2 HSPH1 HTT HUWE1 HYOU1 IARS1 IGF2BP1 IK ILF2 ILF3 IMP4 INTS1 INTS3 INVS IPO9 IQCB1 IQGAP1 ISG20L2 ITSN2 JARID2 KDM1A KDM2B KIF11 KIF20B KIF4A KIF5B KIFC1 KPNA2 KPNA4 KPNB1 KRT1 KRT10 KRT8 L3MBTL2 LAMA1 LAMB1 LAMC1 LAS1L LIG3 LIMS1 LMNA LMNB1 LPXN LRRC40 LUC7L LUC7L2 LUC7L3 MAD1L1 MAD2L1 MAK16 MAP2K1 MAPK1 MAPK13 MARK2 MATR3 MCM3 MCM5 MEN1 MMS19 MOV10 MPRIP MRPL11 MRPL12 MRPL15 MRPL22 MRPL23 MRPL28 MRPL41 MRPL43 MRPL47 MRPL49 MRPL58 MRPS21 MRPS22 MRPS26 MRPS27 MRPS7 MRPS9 MSH2 MSH6 MTA1 MTA2 MTA3 MTDH MTF2 MYBBP1A MYEF2 MYH10 MYH9 MYL12B MYO1C MYO1E MYO1F NANOG NARS1 NBR1 NDUFA13 NDUFS1 NEDD4 NEK9 NFKB2 NID2 NIFK NIP7 NKRF NOC2L NOC4L NOL10 NOL6 NONO NOP14 NOP2 NOP56 NOP58 NPHP1 NPHP4 NPM1 NPM3 NSD2 NSF NSUN2 NUB1 NUCLEOLIN NUMB NUP155 NUP188 NUP214 NUP88 NUP93 NVL NXF1 OAS3 OASL OGT ORC1 P4HA1 PABPC1 PABPC4 PABPC5 PAICS PARP1 PBRM1 PCBP1 PCBP2 PCGF1 PCGF2 PCGF6 PCNA PDCD6IP PDIA6 PDS5A PFKL PFN1 PGAM1 PGK1 PHB2 PHC1 PHGDH PKM PLCB1 PLEC POGZ POLD1 POLR2A POLR2B POLR2H POU5F1 PPIA PPP1CA PPP1CB PPP1CC PPP1R9B PPP2CB PPP2R1A PRDX1 PRKAA1 PRKDC PRPF6 PRPF8 PSMC1 PSMC2 PSMC4 PSMD1 PSMD11 PSMD12 PSMD2 PSMD3 PSMD4 PSMD6 PSPC1 PTCD3 PTGES3 PWP2 QPCT RAC1 RAC2 RACK1 RAD21 RAD23B RAD50 RAI14 RALY RAN RANBP2 RANGAP1 RARA RARS1 RBBP4 RBBP7 RBM14 RBM19 RBM28 RBM5 RBM8A RFC1 RFC4 RFC5 RING1 RNF2 RNH1 RNPS1 RPGRIP1L RPL10 RPL10A RPL11 RPL12 RPL14 RPL18 RPL18A RPL19 RPL21 RPL22 RPL23 RPL24 RPL27 RPL27A RPL3 RPL32 RPL34 RPL35 RPL36A RPL36AL RPL37A RPL38 RPL4 RPL5 RPL6 RPL7 RPL7A RPL8 RPLP0 RPLP1 RPLP2 RPN1 RPN2 RPS10 RPS11 RPS13 RPS14 RPS15A RPS17 RPS2 RPS20 RPS23 RPS24 RPS25 RPS26 RPS27 RPS27A RPS27L RPS3 RPS3A RPS5 RPS6 RPS7 RPS9 RRBP1 RRP12 RRP1B RRP8 RRP9 RUNX1 RUVBL1 RUVBL2 RYBP SALL4 SEC61A1 SERBP1 SERPINH1 SF3A1 SF3B1 SFPQ SGPL1 SIPA1L1 SIRT2 SKP1 SLC25A12 SLC25A13 SLC25A3 SLC25A31 SLC25A5 SLTM SMARCA4 SMARCA5 SMARCD1 SMC1A SMC3 SMCHD1 SNCA SND1 SNRPD1 SNRPD3 SNU13 SQSTM1 SRP19 SRP68 SRP72 SRRM1 SRSF1 SRSF3 SRSF6 SSB SSRP1 STAG1 STAG2 STAT3 STK38 STUB1 SUPT16H SUPT5H SUPT6H SUZ12 SYMPK SYNCRIP SYNJ1 TARDBP TBK1 TBL3 TCF3 TCP1 TENT2 TEX10 TFCP2L1 TFIP11 THRAP3 TJP1 TLN1 TMOD3 TNPO1 TOMM22 TOP1 TP53 TPI1 TPM1 TPM3 TPT1 TRAF6 TRIM25 TRIM28 TRIM35 TRIM71 TRRAP TTN TUBA1B TUBA1C TUBB TUBB2B TUBB3 TUBB4B TUBG1 TUBGCP2 TUBGCP3 TUFM UBA1 UBA2 UBA52 UBC UBE2M UBE2N UBE4B UBQLN1 UPF1 USO1 USP9X VAT1 VCP VDAC1 VDAC2 VDAC3 VIM WARS1 WDR18 WDR3 XAB2 XPO1 XPO4 XRCC1 YBX1 YBX2 YBX3 YWHAB YWHAE YWHAG YWHAZ ZBTB11 ZC3HAV1 ZFR

Column: pone.0130743.s008.xls-Top_10-Unnamed_12
Genes (632): ABCE1 ABCF2 ACSL4 ACTB ACTBL2 ACTC1 ACTG1 ACTN1 ACTN4 ACTR10 ACTR1A ACTR3 AFDN AGO2 AHCTF1 ALB ALYREF ANP32B ANP32E ANXA5 AP2A1 AP2A2 AP2B1 AP2M1 AP3B1 AP3D1 APEX1 ARCN1 ARF3 ARF4 ARHGEF2 ARPC1B ATAD3A ATP1A1 ATP5F1A ATP5F1B ATP5F1C ATP5MK ATXN10 BAG2 BAX BAZ1A BCLAF1 BMI1 BOP1 CALM1 CAND2 CAPZA1 CAPZA2 CAPZB CBLB CBX3 CBX8 CCAR1 CCT2 CCT3 CCT4 CCT5 CCT6A CCT7 CCT8 CDC5L CDK1 CEBPZ CEP290 CFL1 CFTR CHCHD3 CHD4 CHD7 CLK3 CLTC CNN3 CNOT1 COPA COPB1 COPB2 COPS8 CORO1C COXFA4 CPSF1 CPSF2 CPSF6 CSDE1 CSE1L CTCF CTNNB1 CTNND1 CTPS1 CTTN CUBN CUL1 CUL2 CUL3 CUL4A CUL4B DAB2 DAP3 DARS1 DBN1 DBT DCTN1 DDB1 DDX1 DDX17 DDX19A DDX21 DDX27 DDX39B DDX41 DDX47 DDX5 DDX51 DDX56 DGKZ DHX15 DHX36 DHX9 DIDO1 DIMT1 DKC1 DLG4 DNM1L DNM2 DNMT1 DNMT3A DNMT3B DNMT3L DOCK2 DSP DYNC1H1 DYNLL1 EED EEF1A1 EEF1A2 EEF1B2 EEF1D EEF1G EEF2 EFTUD2 EHMT2 EIF2S1 EIF2S2 EIF3A EIF3B EIF3C EIF3E EIF3G EIF3I EIF3K EIF3L EIF3M EIF4A1 EIF4G1 EIF5A EIF6 ELAVL1 ELOC ENO1 EPRS1 ERCC3 ERH ERMAP ESRRB ETF1 EZH1 EZH2 FANCD2 FAR1 FARSA FASN FBL FBXO32 FIZ1 FLNA FLNB FOXP3 FRG1 FTSJ3 FUS FXR1 FYTTD1 GAPDH GAS2L3 GATA4 GDI2 GMPS GNAI2 GNB2 GNL3 GRIN1 GSK3B GSN GTF3C1 GTPBP4 H1-2 H1-4 H2AC20 HADHA HCFC1 HDAC1 HDAC2 HELLS HK2 HNRNPA0 HNRNPA1 HNRNPA2B1 HNRNPA3 HNRNPC HNRNPF HNRNPH2 HNRNPK HNRNPL HNRNPLL HNRNPM HNRNPU HNRNPUL2 HSD17B12 HSP90AA1 HSP90AB1 HSP90B1 HSPA2 HSPA5 HSPA8 HSPA9 HSPD1 HSPG2 HSPH1 HTT HUWE1 HYOU1 IARS1 IGF2BP1 IK ILF2 ILF3 IMP4 INTS1 INTS3 INVS IPO9 IQCB1 IQGAP1 ISG20L2 ITSN2 JARID2 KDM1A KDM2B KIF11 KIF20B KIF4A KIF5B KIFC1 KPNA2 KPNA4 KPNB1 KRT1 KRT10 KRT8 L3MBTL2 LAMA1 LAMB1 LAMC1 LAS1L LIG3 LIMS1 LMNA LMNB1 LPXN LRRC40 LUC7L LUC7L2 LUC7L3 MAD1L1 MAD2L1 MAK16 MAP2K1 MAPK1 MAPK13 MARK2 MATR3 MCM3 MCM5 MEN1 MMS19 MOV10 MPRIP MRPL11 MRPL12 MRPL15 MRPL22 MRPL23 MRPL28 MRPL41 MRPL43 MRPL47 MRPL49 MRPL58 MRPS21 MRPS22 MRPS26 MRPS27 MRPS7 MRPS9 MSH2 MSH6 MTA1 MTA2 MTA3 MTDH MTF2 MYBBP1A MYEF2 MYH10 MYH9 MYL12B MYO1C MYO1E MYO1F NANOG NARS1 NBR1 NDUFA13 NDUFS1 NEDD4 NEK9 NFKB2 NID2 NIFK NIP7 NKRF NOC2L NOC4L NOL10 NOL6 NONO NOP14 NOP2 NOP56 NOP58 NPHP1 NPHP4 NPM1 NPM3 NSD2 NSF NSUN2 NUB1 NUCLEOLIN NUMB NUP155 NUP188 NUP214 NUP88 NUP93 NVL NXF1 OAS3 OASL OGT ORC1 P4HA1 PABPC1 PABPC4 PABPC5 PAICS PARP1 PBRM1 PCBP1 PCBP2 PCGF1 PCGF2 PCGF6 PCNA PDCD6IP PDIA6 PDS5A PFKL PFN1 PGAM1 PGK1 PHB2 PHC1 PHGDH PKM PLCB1 PLEC POGZ POLD1 POLR2A POLR2B POLR2H POU5F1 PPIA PPP1CA PPP1CB PPP1CC PPP1R9B PPP2CB PPP2R1A PRDX1 PRKAA1 PRKDC PRPF6 PRPF8 PSMC1 PSMC2 PSMC4 PSMD1 PSMD11 PSMD12 PSMD2 PSMD3 PSMD4 PSMD6 PSPC1 PTCD3 PTGES3 PWP2 RAC1 RAC2 RACK1 RAD21 RAD23B RAD50 RAI14 RALY RAN RANBP2 RANGAP1 RARA RARS1 RBBP4 RBBP7 RBM14 RBM19 RBM28 RBM5 RBM8A RFC1 RFC4 RFC5 RING1 RNF2 RNH1 RNPS1 RPGRIP1L RPL10 RPL10A RPL11 RPL12 RPL14 RPL18 RPL18A RPL19 RPL21 RPL22 RPL23 RPL24 RPL27 RPL27A RPL3 RPL32 RPL34 RPL35 RPL36A RPL36AL RPL37A RPL38 RPL4 RPL5 RPL6 RPL7 RPL7A RPL8 RPLP0 RPLP1 RPLP2 RPN1 RPN2 RPS10 RPS11 RPS13 RPS14 RPS15A RPS17 RPS2 RPS20 RPS23 RPS24 RPS25 RPS26 RPS27 RPS27A RPS27L RPS3 RPS3A RPS5 RPS6 RPS7 RPS9 RRBP1 RRP12 RRP1B RRP8 RRP9 RUNX1 RUVBL1 RUVBL2 RYBP SALL4 SEC61A1 SERBP1 SERPINH1 SF3A1 SF3B1 SFPQ SGPL1 SIPA1L1 SIRT2 SKP1 SLC25A12 SLC25A13 SLC25A3 SLC25A31 SLC25A5 SLTM SMARCA4 SMARCA5 SMARCD1 SMC1A SMC3 SMCHD1 SNCA SND1 SNRPD1 SNRPD3 SNU13 SQSTM1 SRP19 SRP68 SRP72 SRRM1 SRSF1 SRSF3 SRSF6 SSB SSRP1 STAG1 STAG2 STAT3 STK38 STUB1 SUPT16H SUPT5H SUPT6H SUZ12 SYMPK SYNCRIP SYNJ1 TARDBP TBK1 TBL3 TCF3 TCP1 TENT2 TEX10 TFCP2L1 TFIP11 THRAP3 TJP1 TLN1 TMOD3 TNPO1 TOMM22 TOP1 TP53 TPI1 TPM1 TPM3 TPT1 TRAF6 TRIM25 TRIM28 TRIM35 TRIM71 TRRAP TTN TUBA1B TUBA1C TUBB TUBB2B TUBB3 TUBB4B TUBG1 TUBGCP2 TUBGCP3 TUFM UBA1 UBA2 UBA52 UBC UBE2M UBE2N UBE4B UBQLN1 UPF1 USO1 USP9X VAT1 VCP VDAC1 VDAC2 VDAC3 VIM WARS1 WDR18 WDR3 XAB2 XPO1 XPO4 XRCC1 YBX1 YBX2 YBX3 YWHAB YWHAE YWHAG YWHAZ ZBTB11 ZC3HAV1 ZFR

Column: pone.0130743.s008.xls-Top_10-Unnamed_13
Genes (641): ABHD5 ABI1 ABL1 ACTB ACTG1 ACTN1 ACTN4 ACTR1A ACVR1 ACVR1B ADCY5 AFDN AGO2 AGRN AHI1 AHNAK AKT1 ALX4 ANAPC7 ANXA2 AP2A1 AP2A2 AP2B1 AP2M1 APC APOE APP AR ARF6 ARHGDIA ARHGEF7 ARID1A ARRB1 ASAP1 ASH2L ATF4 ATM ATP1A1 ATP5F1A ATP5F1B ATXN3 AURKA AXIN1 BAX BCL2 BCL2L11 BCR BICDL2 BMP4 BMPR1B BMPR2 BRCA1 BUB1B C1QBP CACNB4 CACYBP CALM1 CALR CAND2 CANX CAPZA1 CAPZB CARM1 CASP3 CATSPER1 CAV3 CBL CBLB CBX1 CBX3 CCAR1 CCNB1IP1 CCT3 CD244 CD247 CD2AP CDC20 CDC27 CDC42 CDC5L CDH2 CDK1 CDK4 CDKN1B CDKN2A CEBPA CEBPB CEP170 CEP290 CEP350 CEP55 CEP72 CEP76 CERS2 CETN2 CFL1 CFTR CHD4 CHRDL2 CISH CITED4 CKAP5 CLP1 CLTC CNOT1 CNOT3 COL1A1 COL4A1 COPA COPS2 CPNE1 CPNE4 CREBBP CRK CRKL CROCC CSNK1A1 CSNK1E CSNK2A1 CTBP1 CTBP2 CTCF CTNNA1 CTNNB1 CTNND1 CTTN CUL1 CUL2 CUL3 CUL4A CUL5 DAB1 DAB2 DAXX DCTN1 DDB1 DDX39B DDX4 DDX41 DDX5 DLG1 DLG4 DLX1 DMD DNAJA1 DNM2 DNMT1 DNMT3A DOK1 DPYSL2 DRG2 DVL1 DVL2 DYNC1H1 DYNLL1 E2F1 EDC4 EED EEF1A1 EEF1B2 EGFR EIF2S1 ELOC EMX1 ENAH ENO1 EP300 EP400 EPS15L1 ERH ESR1 ESRRA ESRRB EWSR1 EYA1 EZH2 FANCC FANCD2 FASN FBXO32 FBXW7 FCER1G FCHO2 FERMT2 FGF2 FGFBP1 FGFR2 FLNA FLNB FLOT1 FMN1 FOS FOXP3 FUS FYN GAPDH GATA1 GATA4 GATA6 GCN1 GDF5 GFAP GIT2 GLI2 GLI3 GMFB GMNN GNAI2 GNAI3 GNAQ GNAS GNB1 GNB2 GORASP1 GRB2 GRIK1 GRIK2 GRIN1 GRIN2B GRK2 GRN GSK3B GSTP1 GTF2A1 GTF2E1 GTF3C1 GZMB HAUS1 HAUS4 HCFC1 HDAC1 HDAC2 HDAC3 HDAC5 HDAC6 HIF1A HNRNPA0 HNRNPF HNRNPK HNRNPU HOMER2 HOXA1 HOXB8 HSP90AA1 HSP90AB1 HSPA1B HSPA2 HSPA5 HSPA8 HSPA9 HSPB1 HSPD1 HTRA1 HTT HYOU1 ID3 IFT46 IFT57 IFT88 IGBP1 IGFBP7 IGHMBP2 IKBIP IKBKB IKBKG IL6ST INHBA INPP5D INVS IQCB1 IQGAP1 IRAK1 IRF7 IRS1 ITGB1 ITPR1 ITSN1 JAK2 JARID2 JDP2 JUN KAT5 KAT8 KDM1A KIF23 KIF4A KIF5B KIT KL KPNA2 KPNB1 KRT1 L3MBTL2 LASP1 LCK LDB1 LIMS1 LIN54 LIN7C LIPC LMNA LPXN LRP5 LRP6 LRRK2 MAD2L1 MAD2L2 MAEL MAGED1 MAP1B MAP1LC3A MAP2K1 MAP2K3 MAP3K7 MAPK1 MAPK13 MAPK14 MAPK8 MARK2 MATR3 MAX MBP MCL1 MDM2 MED16 MELK MEN1 MIB1 MIS12 MKS1 MLXIPL MMS19 MPRIP MSL1 MSX1 MTA1 MTF2 MYB MYBBP1A MYC MYD88 MYH10 MYH9 MYO5A MYO7A MYOCD MYOD1 NAA15 NACA NANOG NAP1L2 NBR1 NCOA3 NCOR1 NCOR2 NDC80 NDE1 NDEL1 NDN NEDD4 NEDD4L NEDD8 NEK9 NFE2 NFE2L2 NFKB2 NFKBIA NID1 NKX2-1 NONO NOTCH1 NPHP1 NPHP4 NPM1 NR0B1 NR0B2 NR3C1 NR5A1 NRP1 NSD1 NUB1 NUCLEOLIN NUMB NUP107 NUP88 NUP98 NXF1 OBSCN OGT ORC1 OTX2 PAFAH1B1 PARK7 PARP1 PATJ PAWR PAX3 PAX6 PBX1 PBX3 PCBD1 PCBP1 PCDH15 PCNA PDCD6IP PDLIM7 PDS5A PER1 PER2 PFN1 PHB2 PHC1 PIAS1 PIK3R1 PKM PKNOX1 PLCB1 PLCB3 PLEC PLK1 PLXNA1 PML POC1B POLR2A POLR2B POU5F1 PPARG PPP1CA PPP1CB PPP1CC PPP1R10 PPP2CA PPP2CB PPP2R1A PRKAA1 PRKACA PRKACB PRKCD PRKCSH PRKDC PRKN PRNP PRPF8 PRSS1 PSEN1 PSMD4 PTBP1 PTK2B PTPN11 PTPN6 PURA PXN RAC1 RACK1 RAD21 RAD23B RAF1 RAI14 RAN RANBP2 RARA RASSF1 RB1 RBBP4 RBM39 RBX1 RELA RFX2 RGS18 RGS7BP RGS9 RHEB RHEBL1 RHOA RIMS2 RIN1 RIPK1 RNF123 RNF2 RNF41 RNPS1 ROR2 RPGRIP1L RPLP0 RPS27A RPS3 RPS6KA5 RRAS2 RRP1B RSPO2 RTN4 RUNX1 RUNX1T1 RUNX2 RUVBL1 RUVBL2 RYBP RYK SALL4 SET SF3A1 SFPQ SFRP2 SH3KBP1 SHARPIN SHC1 SHCBP1 SHH SHPRH SIAH1 SIN3A SIN3B SIRT1 SIRT2 SIX1 SKP1 SLC34A1 SMAD1 SMAD2 SMAD3 SMAD4 SMAD7 SMARCA2 SMARCA4 SMARCA5 SMARCB1 SMARCC1 SMARCD1 SMARCE1 SMC3 SMC5 SMC6 SMURF1 SMURF2 SNAP25 SNCA SNU13 SNW1 SOCS1 SOCS2 SOD1 SOX10 SOX2 SP1 SPAG5 SPRY2 SQSTM1 SRC SSB SSBP1 SSBP3 STAG2 STAT1 STAT3 STK38 STUB1 STX1A SUFU SUMO1 SUMO2 SUPT5H SYCP1 SYP TARDBP TBK1 TBP TCF3 TCF4 TCP1 TFCP2L1 TGFB1 TGFBR1 THRAP3 TLE6 TLN1 TLR4 TLX3 TMSB4X TNFAIP3 TOX3 TP53 TPM1 TRAF2 TRAF3IP2 TRAF4 TRAF6 TRIM28 TRIM63 TRIM69 TRIM71 TRPS1 TRPV5 TSG101 TSNAX TTC21B TTN TUBA1A TUBB TUBB3 TUBB4B TUBG1 TYROBP UBA1 UBB UBC UBE2E3 UBE2I UBE2K UBE2L3 UBE2N UBQLN1 UBTF UCHL1 UHRF1 USP21 USP8 VANGL2 VAV1 VCP VEGFA VIM VPS18 WDR5 WNT11 WNT3A WNT4 WWP2 WWTR1 XIAP XPO1 YAP1 YBX1 YKT6 YWHAB YWHAE YWHAG YWHAZ ZBTB16 ZNF292 ZW10 ZWINT

Column: pone.0130743.s008.xls-Top_10-Unnamed_14
Genes (647): ABCE1 ABCF2 ACLY ACSL4 ACTB ACTBL2 ACTC1 ACTG1 ACTN1 ACTN4 ACTR10 ACTR1A ACTR3 AFDN AHCTF1 AKT1 ALB ALYREF ANP32B AP2A1 AP2A2 AP2B1 AP2M1 AP3B1 AP3D1 APC APEX1 AR ARCN1 ARHGAP1 ARHGDIA ARID1A ARPC1B ASH2L ATAD3A ATP1A1 ATP5F1A ATP5F1B ATP5F1C ATP5MK ATXN10 ATXN3 BAX BAZ1A BCL2 BCLAF1 BCR BMI1 BMPR1B BOP1 BRAF CALM1 CAND2 CAPZA1 CAPZA2 CAPZB CASP3 CBL CBLB CBR1 CBX3 CCAR1 CCNE1 CCT2 CCT3 CCT4 CCT5 CCT6A CCT7 CCT8 CDC5L CDH1 CDK1 CDK4 CDKN1A CDKN1B CDKN2A CEBPA CEBPZ CEP290 CHCHD3 CHD4 CLK3 CLTC CNN3 CNOT1 COPA COPB1 COPB2 COPS8 CORO1C COTL1 COX6C CPSF6 CREBBP CRNKL1 CSE1L CSNK1E CTCF CTNNA1 CTNNB1 CTNND1 CTPS1 CTTN CUBN CUL1 CUL2 CUL3 CUL4A CUL4B DAB2 DARS1 DBN1 DBT DCTN1 DDB1 DDX1 DDX17 DDX19A DDX21 DDX39B DDX41 DDX5 DDX51 DDX56 DDX6 DERL2 DHX36 DHX9 DIDO1 DIMT1 DLG4 DNAJA1 DNM1L DNM2 DNMT1 DNMT3A DNMT3B DNMT3L DSP DYNC1H1 DYNLL1 EED EEF1A1 EEF1B2 EEF1G EEF2 EFTUD2 EGFR EHMT2 EIF2S1 EIF3A EIF3B EIF3C EIF3I EIF3L EIF4A1 EIF4G1 EIF6 ELAVL1 ELOC ENO1 EP300 EP400 EPRS1 EPS15L1 ERCC3 ERH ESR1 ESRRB EWSR1 EZH2 FANCD2 FAR1 FARSA FASN FBXO32 FIZ1 FKBP1A FLNA FLNB FMNL3 FOXP3 FTSJ3 FUS FYN FYTTD1 GAPDH GAS2L3 GATA4 GFAP GMPS GNAI2 GNB2 GNL3 GRIN1 GRIN2B GSK3B GSN GTF3C1 GTPBP4 H1-2 H2AC20 HADHA HCFC1 HDAC1 HDAC2 HDAC6 HELLS HK2 HNRNPA0 HNRNPA1 HNRNPA2B1 HNRNPC HNRNPF HNRNPH2 HNRNPK HNRNPL HNRNPLL HNRNPM HNRNPU HSD17B12 HSP90AA1 HSP90AB1 HSP90B1 HSPA1B HSPA2 HSPA5 HSPA8 HSPA9 HSPB1 HSPD1 HSPH1 HTT HUWE1 HYOU1 IARS1 IGF2BP1 IK IKBKG ILF2 ILF3 ILK IMMT IMP4 INTS3 INVS IPO9 IQCB1 IQGAP1 ISG20L2 ITPR1 JARID2 JUN KDM1A KDM2B KEAP1 KIF11 KIF20B KIF4A KIF5B KIFC1 KPNA2 KPNB1 KRT1 KRT10 KRT8 L3MBTL2 LAMB1 LARS1 LAS1L LIG3 LIMS1 LMNA LMNB1 LRRC40 LRRK2 MAD1L1 MAD2L1 MAK16 MAP2K1 MAP2K3 MAPK1 MAPK13 MAPT MARK2 MATR3 MBP MCM3 MCM4 MCM5 MDM2 MEN1 MGST3 MMS19 MOV10 MPRIP MRE11 MSH2 MSH6 MT-CO2 MTA1 MTA2 MTA3 MTF2 MYBBP1A MYD88 MYEF2 MYH10 MYH9 MYL12B MYO18A MYO1C MYO1E MYOD1 NANOG NAPA NBR1 NDN NDUFA13 NDUFA8 NDUFS1 NEDD4 NEK9 NFATC1 NFE2 NFE2L2 NFKB2 NFKBIA NID2 NIFK NKRF NOC2L NOC4L NOL10 NONO NOP14 NOP56 NPHP1 NPHP4 NPM1 NPM3 NSD1 NSD2 NSF NSUN2 NUB1 NUCLEOLIN NUMB NUP155 NUP188 NUP214 NUP88 NUP93 NXF1 OBSCN OGT ORC1 OTUB1 PABPC1 PAICS PARP1 PAX3 PAX6 PBRM1 PCBP1 PCBP2 PCGF1 PCGF2 PCGF5 PCGF6 PCNA PDCD6IP PDE4D PDIA6 PDS5A PER1 PER2 PFKL PFN1 PGK1 PHB1 PHB2 PHC1 PHGDH PIK3C2A PKM PLCB1 PLEC PLK1 PML POGZ POLD1 POLR2A POLR2B POLR2H POU5F1 PPARG PPIA PPP1CA PPP1CB PPP1CC PPP1R9B PPP2CB PPP2R1A PRDX1 PRKAA1 PRKDC PRKN PRPF6 PRPF8 PSMA2 PSMC1 PSMC2 PSMC4 PSMD1 PSMD11 PSMD2 PSMD3 PSMD4 PSMD6 PTBP1 PTGES3 PTK2B PWP2 RAB5A RAC1 RACK1 RAD21 RAD23B RAD50 RAI14 RALY RAN RANBP2 RANGAP1 RARA RARS1 RBBP4 RBBP7 RBM14 RBM19 RBM28 RBM39 RBM5 RBM8A RELA RFC4 RFC5 RHEB RHEBL1 RHPN2 RING1 RNF2 RNPS1 RPL10 RPL10A RPL11 RPL12 RPL14 RPL18 RPL18A RPL19 RPL21 RPL22 RPL23 RPL24 RPL27 RPL27A RPL3 RPL32 RPL37A RPL38 RPL4 RPL5 RPL6 RPL7 RPL7A RPL8 RPLP0 RPLP1 RPLP2 RPS10 RPS11 RPS13 RPS14 RPS16 RPS2 RPS23 RPS24 RPS25 RPS26 RPS27 RPS27A RPS27L RPS3 RPS3A RPS4X RPS5 RPS6 RPS6KA1 RPS7 RPS9 RPSA RRAS2 RRP12 RRP1B RRP8 RRP9 RUNX1 RUVBL1 RUVBL2 RYBP SALL4 SAMM50 SEC61A1 SET SF3A1 SF3B1 SFPQ SGPL1 SH3KBP1 SIN3A SIPA1L1 SIRT1 SIRT2 SKP1 SLC25A11 SLC25A12 SLC25A13 SLC25A3 SLC25A5 SLTM SMAD2 SMAD3 SMAD4 SMARCA2 SMARCA4 SMARCA5 SMARCC1 SMARCD1 SMARCE1 SMC1A SMC3 SMCHD1 SMURF1 SNAP25 SNCA SND1 SNRPD1 SNU13 SNX8 SOCS1 SOD1 SOX2 SQSTM1 SRC SRP68 SRSF1 SRSF3 SSB SSRP1 STAG1 STAT1 STAT3 STK38 STUB1 STX1A SUMO1 SUPT16H SUPT5H SUPT6H SUZ12 SYNCRIP SYNJ1 TARDBP TBK1 TBL3 TCF3 TCP1 TENT2 TFCP2L1 TFIP11 TGFBR1 THRAP3 TIMM50 TJP1 TLN1 TLR4 TMOD3 TNPO1 TOMM22 TOP1 TP53 TPI1 TPM1 TRAF6 TRIM25 TRIM28 TRIM35 TRIM63 TRIM71 TRRAP TTN TUBA1A TUBA1B TUBA1C TUBB TUBB4B TUBG1 TUBGCP2 TUBGCP3 TUFM UBA1 UBA2 UBB UBC UBE2M UBE2N UBE4B UBQLN1 UFD1 UQCRC2 USO1 USP21 USP8 USP9X VAPA VAT1 VCP VDAC1 VDAC2 VDAC3 VIM WDR18 WDR3 XAB2 XPO1 XPO4 XPO5 YAP1 YBX1 YWHAB YWHAE YWHAG YWHAZ ZFR

Column: pone.0130743.s008.xls-Top_10-Unnamed_15
Genes (643): ABL1 ACAA2 ACTB ACTG1 ACTL6A ACTR10 ACTR1A ACTR1B ACVR1 AEBP2 AGO2 AHI1 AKT1 ALX4 ANAPC1 ANAPC10 ANAPC13 ANAPC16 ANAPC2 ANAPC4 ANAPC5 ANAPC7 APC AQR ARC ARHGEF7 ARID1A ARID1B ARID2 ARID3B ASCL3 ASH2L ATM AURKB AXIN1 BCL10 BCL7A BCL7B BIRC2 BIRC3 BLM BLOC1S3 BLOC1S4 BMAL1 BMI1 BMPR1B BRD8 BTBD10 BUB1 BUB1B CALM1 CAMK2B CAPZA1 CAPZA2 CAV1 CBL CBLB CBX2 CBX3 CBX7 CBX8 CCDC12 CCNA2 CCND1 CCNG1 CCT2 CCT5 CCT6A CCT7 CD2AP CD40 CDC16 CDC20 CDC23 CDC26 CDC27 CDC5L CDC73 CDCA5 CDH17 CDH2 CDK1 CDK2 CDK4 CDK9 CDKN1A CDKN1B CEP290 CHD4 CHORDC1 CHUK CISH CLOCK COPA COPS2 COPS3 COPS4 COPS5 COPS6 COPS7B COPS8 CPNE1 CPNE4 CREBBP CRK CRKL CRNKL1 CRY1 CRY2 CSF1R CSNK1E CTBP1 CTBP2 CTCF CTNNB1 CTNND1 CUL1 CUL2 CUL3 CUL4A CUL5 CUL7 CWC15 CYLD DAB2 DAG1 DCD DCTN1 DCTN2 DCTN3 DCTN4 DCTN5 DCTN6 DDB1 DDX5 DHX9 DLG1 DLG2 DLG3 DLG4 DLX1 DMAP1 DMD DNAJC5 DNMT1 DNMT3A DNMT3B DNMT3L DOK1 DPF2 DSN1 DTL DUSP1 DUSP3 DVL1 DVL2 DVL3 DYNC1H1 DYNC1I2 DYNC1LI1 DYNC1LI2 DYNLL1 DYNLL2 DYNLRB1 E2F6 EED EEF1A2 EFTUD2 EGFR EHMT1 EHMT2 EIF3A EIF3H EIF3I ELOB ELOC EP300 EP400 EPC1 EPHB2 EPS15 EPS15L1 EPS8 ERCC6L ERH ESRRB EYA1 EZH1 EZH2 FBXO32 FBXO5 FBXW8 FOS FOXP3 GABRA1 GATA1 GATA4 GATAD2A GATAD2B GBP2 GON4L GPS1 GRB2 GRIA1 GRIA2 GRIN1 GRIN2A GRIN2B GRIN2C GRK2 GRM1 GSK3B H2AC20 H3-4 HAUS1 HAUS2 HAUS3 HAUS4 HAUS6 HAUS7 HAUS8 HDAC1 HDAC2 HDAC3 HELLS HOMER1 HSP90AA1 HSP90AB1 HSPA1B HSPA5 HSPA8 HSPA9 HTT IFT27 IFT88 IKBKB IKBKG IKZF1 IL17RA IL1R1 IL6ST ILF3 ILK INPP5D INVS IQCB1 IRAK1 IRAK4 ISL2 ITCH ITGA6 ITGB1 ITPR1 ITSN1 ITSN2 JAK2 JARID2 JUN KAT2A KATNA1 KATNB1 KDM2B KDM5B KEAP1 KIF3B KIF5A KIF5B KIFAP3 KIT KMT2A KNL1 KPNA2 KPNB1 KRT10 KRT14 KRT16 KRT17 KRT2 KRT5 KRT6A KRT73 KRT9 KSR1 L1TD1 L3MBTL2 LCK LDB1 LDB2 LEF1 LEO1 LIMS1 LIN7C LMNA LMX1B LRP1 LRP5 MAD1L1 MAD2L1 MALT1 MAP2K1 MAP3K1 MAP3K7 MAP6 MAPK1 MAPK13 MARK2 MARK3 MBD2 MBD3 MBIP MBP MBTD1 MDC1 MDM2 MDM4 MGA MIS12 MKS1 MLST8 MORC3 MORF4L1 MRPL12 MRPL43 MRPL47 MRPS26 MRPS7 MTA1 MTA2 MTA3 MTF2 MYBBP1A MYD88 MYL12A MYOD1 MZT1 MZT2A MZT2B NACC1 NANOG NBR1 NCOA3 NCOR1 NCSTN NDC80 NDEL1 NDN NEDD4 NEFL NEK9 NEURL2 NFATC1 NFE2 NFE2L2 NFKB2 NFKBIB NGFR NKX3-2 NLRX1 NONO NPHP1 NPHP4 NPLOC4 NPM1 NR0B1 NSD2 NSL1 NTRK1 NUB1 NUCLEOLIN NUF2 NUP107 NUP188 NUP214 NUP88 NUP98 OGT ORC1 PABPC1 PABPC4 PALS1 PARD6A PARP1 PATJ PAX3 PBRM1 PBX1 PCGF1 PCGF2 PCGF6 PCNA PDS5A PDS5B PELI2 PER1 PER2 PER3 PHB2 PHC1 PHC2 PIAS1 PIK3R1 PKLR PLCB1 PLCB4 PLK1 POLR1E POLR2A POU5F1 PPARA PPARG PPIE PPP1CC PPP1R10 PPP2CA PPP2CB PPP2R1A PPP3CA PRKAA1 PRKACB PRKAR2B PRKN PRNP PROP1 PRPF19 PRPF8 PSEN1 PSEN2 PSMA2 PSMD4 PTMA PTPN11 PTPN6 PTPRC PTPRQ PURA PXN PYGO1 RAD21 RAD23B RAF1 RANBP2 RANGAP1 RARA RASD2 RB1 RBBP4 RBBP5 RBBP7 RBCK1 RBX1 RELA REST REV1 RIF1 RING1 RIPK1 RMI1 RMI2 RNF11 RNF2 RNF31 RPGRIP1L RPL22 RPL27 RPL28 RPL5 RPTOR RRP1B RUNX1 RUVBL1 RUVBL2 RXRA RYBP SALL1 SALL3 SALL4 SAP18 SCMH1 SCNN1B SET SETX SF3A1 SF3B1 SFPQ SFRP1 SFRP2 SGCA SGCB SGCD SGTA SH3KBP1 SHC1 SHC3 SIAH2 SIN3A SIN3B SIRT1 SIRT2 SIX1 SKP1 SMAD1 SMAD2 SMAD3 SMAD4 SMAD5 SMAD9 SMARCA2 SMARCA4 SMARCA5 SMARCB1 SMARCC1 SMARCC2 SMARCD1 SMARCE1 SMC1A SMC3 SMURF1 SMURF2 SNAP25 SNCA SNRNP200 SNRPD1 SNRPE SNU13 SNW1 SOCS1 SOCS2 SOD1 SOS1 SOX2 SP1 SP3 SPAG5 SPATA24 SPC24 SPC25 SPRY1 SPRY2 SPRY3 SPRY4 SQSTM1 SRC SRSF3 SSBP2 SSBP3 SSRP1 STAG1 STAG2 STAT3 STAT5A STUB1 STX1A STX7 SUDS3 SUFU SUMO1 SUPT5H SUZ12 SYK SYN1 SYNCRIP TAF1A TAF1B TAF1C TAX1BP1 TBP TCF12 TCF3 TCF4 TCP1 TEAD2 TET1 TFCP2 TFCP2L1 TFDP1 TGFBR1 TICAM1 TLE1 TLE4 TLR4 TNFAIP3 TOP3A TP53 TRAF2 TRAF3 TRAF3IP2 TRAF6 TRIM24 TRIM28 TRIM35 TRRAP TTK TTN TUBB TUBB4B TUBG1 TUBGCP2 TUBGCP3 TUBGCP4 TUBGCP5 TUBGCP6 UBC UBE2I UBE2N UBQLN1 UFD1 UHRF1 USP2 USP8 VAMP2 VANGL1 VAT1 VCP VIM VPS16 VPS18 VPS26A VPS26B VPS29 VPS35 WAPL WDR18 WDR5 WNT1 WWP2 WWTR1 XAB2 XIAP YAP1 YBX1 YWHAB YWHAE YWHAG YWHAH YWHAZ YY1 ZAP70 ZBTB16 ZBTB2 ZFP42 ZFPM1 ZNF219 ZWINT

Column: pone.0130743.s008.xls-Top_10-Unnamed_16
Genes (653): ABCE1 ABCF2 ACTR3 ADRM1 ADSL ALDH18A1 ALG2 AMFR ANAPC1 ANAPC10 ANAPC11 ANAPC2 ANAPC4 ANAPC5 ANAPC7 AP1B1 AP1G1 AP2A2 AP2M1 AP3D1 APRT AQR ARCN1 ASNS ATAD3A ATG12 ATG3 ATG5 ATG7 ATIC ATP5F1A ATP5F1B ATP5F1C ATP5F1D ATP5PO ATP6V0C ATP6V1A ATP6V1C1 BAZ1A BCAS2 BECN1 BOP1 BRAP BRIX1 BUB1 BYSL CACYBP CAD CAND1 CAPZA1 CAPZB CCDC12 CCNC CCNH CCT2 CCT3 CCT4 CCT5 CCT6A CCT7 CCT8 CDC16 CDC20 CDC23 CDC27 CDC37 CDC40 CDC45 CDC5L CDC73 CDIPT CEBPZ CFL1 CHAF1B CHMP5 CHORDC1 CKAP5 CLIP1 CLP1 CLPX CLTC CLYBL CNOT1 CNOT9 COPA COPB1 COPB2 COPS2 COPS3 COPS4 COPS5 COPS6 COPS7A COPS7B COPS8 COPZ1 COQ4 COX15 CPSF3 CRNKL1 CSE1L CSNK2A1 CSNK2B CTPS1 CTR9 CTU1 CUL1 CUL3 CUL4B CWC15 CYC1 DAP3 DARS1 DCAF1 DCAF13 DCAF7 DCAKD DCTN1 DCTN2 DCTN4 DCTN5 DCTN6 DDB1 DDOST DDX10 DDX17 DDX18 DDX27 DDX39B DDX42 DDX47 DDX6 DERL1 DHODH DHX15 DICER1 DIMT1 DKC1 DLD DMAP1 DNAJA3 DNAJB11 DNAJC10 DRG1 DRG2 DTL DTYMK DUT DYNC1H1 DYNC1I2 EBNA1BP2 EED EEF1A1 EEF1B2 EEF1G EEF2 EFR3B EFTUD2 EIF2A EIF2B1 EIF2B5 EIF2S1 EIF2S2 EIF3A EIF3B EIF3C EIF3D EIF3E EIF3F EIF3G EIF3H EIF3I EIF3K EIF3L EIF3M EIF4E EIF4G1 EIF5A EIF5B EIF6 ELOA ELOC ELP3 EMG1 EPS15L1 ERCC3 ETF1 ETFB EXOSC1 FARSA FARSB FASN FBL FBXW7 FCF1 FECH FEN1 FTSJ3 FZR1 GAR1 GCK GCLC GCN1 GET3 GFM1 GLDC GLUD1 GLUL GMPS GNL2 GPS1 GSK3B GTF2B GTF2E1 GTF2E2 GTF2H2 GTPBP4 HGS HIRA HMBS HSP90AB1 HSP90B1 HSPA4 HSPA5 HSPA8 HSPA9 HSPD1 HUWE1 HYOU1 IARS1 IGHMBP2 IK IMP3 IMP4 IPO5 IPO7 IPO9 IQGAP1 ITSN2 KARS1 KAT5 KATNB1 KIN KPNB1 KRI1 KRR1 LARS1 LEO1 LIG1 LUC7L LUC7L3 MAD1L1 MAD2L1 MAD2L2 MAK16 MCM2 MCM3 MCM4 MCM5 MCM6 MCM7 MDH2 MECR METAP2 MGST3 MLST8 MRE11 MRPL11 MRPL12 MRPL15 MRPL23 MRPL3 MRPL38 MRPL43 MRPL49 MRPL58 MRPS7 MRPS9 MRTO4 MSH2 MSH6 MTOR MTREX MUS81 MYBBP1A MZT1 NAA10 NAA15 NAA20 NAA50 NAPA NARS1 NAT10 NCAPD2 NCSTN NDC80 NDUFS7 NDUFS8 NDUFV1 NDUFV2 NGLY1 NHP2 NIP7 NIPBL NMD3 NOC2L NOC3L NOL10 NOL6 NOP10 NOP14 NOP2 NOP56 NOP58 NPLOC4 NSA2 NSF NSUN2 NUDC NUDT5 NUF2 NUP107 NUP133 NUP155 NUP160 NUP188 NUP214 NUP37 NUP43 NUP62 NUP85 NUP93 NUP98 NXF1 OGT OLA1 ORC1 ORC2 ORC3 ORC5 PA2G4 PAF1 PAFAH1B1 PAICS PARK7 PCID2 PCMT1 PDCD6IP PDCL3 PDHB PDS5B PELO PES1 PFDN2 PFDN5 PFDN6 PHB1 PHB2 PHF5A PHGDH PI4KA PIGQ PIN1 PLAA PLRG1 PNO1 POLA1 POLD1 POLD2 POLE POLH POLK POLR1A POLR1B POLR1E POLR2A POLR2B POLR2C POLR2E POLR2G POLR2H POLR2J POLR3F PPA1 PPAN PPIE PPIG PPIL1 PPP2CB PPP2R1A PPP2R5D PPP3CA PPP5C PRDX5 PRIM1 PRIM2 PRKCSH PRKDC PRMT5 PRPF19 PRPF3 PRPF31 PRPF6 PRPF8 PRUNE1 PSAT1 PSMA1 PSMA2 PSMA3 PSMA4 PSMA5 PSMA6 PSMB1 PSMB2 PSMB3 PSMB4 PSMC1 PSMC2 PSMC3 PSMC4 PSMC5 PSMC6 PSMD1 PSMD11 PSMD12 PSMD13 PSMD14 PSMD2 PSMD3 PSMD4 PSMD6 PSMD7 PSMD9 PTGES3 PTPA PWP1 PWP2 RACK1 RAD21 RAD23B RAD50 RAD51 RAE1 RAN RANBP1 RANGAP1 RARS1 RBBP4 RBM19 RBM39 RER1 REV1 RFC1 RFC2 RFC3 RFC4 RFC5 RPA1 RPA2 RPF2 RPL10A RPL11 RPL13 RPL13A RPL14 RPL18 RPL18A RPL19 RPL21 RPL22 RPL23 RPL24 RPL28 RPL3 RPL30 RPL31 RPL32 RPL35A RPL37A RPL38 RPL4 RPL5 RPL6 RPL7 RPL8 RPLP0 RPLP1 RPLP2 RPN1 RPS10 RPS11 RPS13 RPS14 RPS16 RPS17 RPS19 RPS20 RPS23 RPS24 RPS25 RPS27A RPS3 RPS5 RPS6 RPS6KB1 RPS8 RPS9 RPTOR RRM1 RRM2 RRN3 RRP12 RRP9 RSL1D1 RSRC1 RUVBL1 RUVBL2 SAE1 SAMM50 SART1 SBDS SCFD1 SEC13 SEC22B SEC61A1 SEH1L SF1 SF3A1 SF3A3 SF3B1 SF3B2 SF3B3 SF3B5 SGPL1 SHPRH SIN3A SIRT2 SKIC8 SKP1 SLC25A3 SLC25A5 SLU7 SMARCA4 SMARCA5 SMARCD1 SMC1A SMC2 SMC3 SMC4 SMC6 SND1 SNRNP200 SNRNP40 SNRPB SNRPC SNRPD1 SNRPD2 SNRPD3 SNRPE SNRPF SNW1 SOD2 SRP68 SRP72 SRRM1 SSB SSRP1 STAG1 STUB1 STX5 STX6 STX7 STX8 STXBP1 SUGT1 SYF2 SYVN1 TBCD TBP TCP1 TFIP11 TIMELESS TIMM50 TIPIN TMEM115 TMF1 TNPO1 TOP1 TOP2A TOP3A TPI1 TPR TPT1 TRAPPC3 TRAPPC5 TRRAP TSG101 TSR1 TTC27 TTC7B TUBG1 TUBGCP2 TUBGCP3 TUBGCP4 TUBGCP5 TUFM UBA1 UBA2 UBA3 UBE2I UFD1 UPF1 UQCRFS1 URB1 USP14 USP39 USP7 VAC14 VARS1 VBP1 VCP VPS11 VPS16 VPS18 VPS26A VPS26B VPS29 VPS33B VPS35 VPS39 VPS41 VPS45 VPS53 WARS1 WDR1 WDR3 WDR36 WDR43 WDR46 XAB2 XPC XPNPEP3 XPO1 XRCC5 XRCC6 XRN2 YARS1 YARS2 YEATS4 YKT6 ZC3H15 ZFAND2A ZW10
